Paper: PMC9097843
Gene lists read by software from the paper's tables and supplementary files (Rummagene). Names were converted to human gene symbols, whatever the organism studied; row order is not kept.

Column: JCMM-26-2935.nxml--Gene_symbol
Caption: patients from HC, expression levels of 30 hub genes were extracted from GSE19444 (Table **2**)  Extract the expression levels of 30 hub genes in GSE19444, and calculate their logFC and AUC valuesIRF7IFITM3IFIH1STAT2IFIT3OAS1RSAD2OASLXAF1BST2IFI44DDX60OAS2CMPK2ISG20
Genes (15): STAT1 SAMD9L PSMB8 IRF1 TRIM22 GBP5 IFITM2 SP110 IFI35 RTP4 UBE2L6 GBP1 IFITM1 PARP9 GBP2

Column: JCMM-26-2935.nxml--Screening_index_1
Genes (15): STAT2 OAS1 ISG20 DDX60 IFI44 BST2 CMPK2 IFITM3 IFIH1 XAF1 RSAD2 OASL IRF7 OAS2 IFIT3
